Paper: PMC3518031
Gene lists read by software from the paper's tables and supplementary files (Rummagene). Names were converted to human gene symbols, whatever the organism studied; row order is not kept.

Column: v1.xml-Table_1-Adipokine
Genes (9): ANGPTL2, CCL2, CXCL5, IL18, IL6, NAMPT, RBP4, SFRP5, TNF
